Source: Rummagene, which extracts columns of genes from supplementary tables. Genes are given as human symbols even where the study used another organism, and not in the table's order.

Genes (10): DHH GAS1 GLI1 GLI2 GLI3 IHH MYC PTCH1 SHH SMO
Column: 18_2019_3399_MOESM2_ESM.docx-0-Q-PCR_Primers
Caption: Supplementary material 2 (DOCX 11 kb)

Paper: PMC7532973
